Paper: PMC11375158
Gene lists read by software from the paper's tables and supplementary files (Rummagene). Names were converted to human gene symbols, whatever the organism studied; row order is not kept.

Column: 41398_2024_Article_3058.nxml-Table_2-Nearest_Gene
Genes (10): BTK, DDX53, HAUS7, IL1RAPL1, NAP1L3, SH3BGRL, SLITRK2, SPANXN1, TBX22, UPRT

Column: 41398_2024_3058_MOESM1_ESM.docx-0-Nearest_Gene
Genes (6): BTK, HDX, SH3BGRL, SLC25A5, SLITRK2, TBX22

Column: 41398_2024_3058_MOESM1_ESM.docx-1-Nearest_Gene
Genes (5): DDX53, HAUS7, IL1RAPL1, KLHL4, SLC6A14

Column: 41398_2024_3058_MOESM1_ESM.docx-2-Nearest_Gene
Genes (6): DIPK2B, IL1RAPL1, SH3BGRL, SPANXN1, SPIN3, UPRT

Column: 41398_2024_3058_MOESM1_ESM.docx-3-Nearest_Gene
Genes (9): BTK, DDX53, HAUS7, IL1RAPL1, SH3BGRL, SLITRK2, SPANXN1, TBX22, UPRT
